Paper: PMC9887998
Gene lists read by software from the paper's tables and supplementary files (Rummagene). Names were converted to human gene symbols, whatever the organism studied; row order is not kept.

Column: fnagi-14-1048584.nxml--Gene
Caption: 72°C for 20s. CT-values were normalized using the ΔΔCT-method. Primer sequences are listed in **Table 1**  Primer sequencesOCT4NANOGSOX1SOX2BCL11B (CTIP2)PAX6FOXG1BF1NESTINTUJ1MAP2vGLUT1vGLUT2vGATBrachyuryAIF1 (IBA1)P2RY12TMEM119GFAPS100βOLIG2TGFB1TGFBR1TGFB2TGFBR2HSPA1AHSP70A6DNAJB1AQP4 (aquaporin 4)ACTINBGAPDHhHRPL22hHBMS
Genes (18): DNAJB1, FOXG1, GAPDH, GFAP, HSPA1A, MAP2, NANOG, OLIG2, P2RY12, PAX6, POU5F1, SOX1, SOX2, TGFB1, TGFB2, TGFBR1, TGFBR2, TMEM119
